Paper: PMC9281515
Source: Rummagene, which extracts columns of genes from supplementary tables. Genes are given as human symbols even where the study used another organism, and not in the table's order.

Column: v1.xml-Table_2-Gene
Genes (9): BRAF GNAS KLF4 KRAS PIK3CA RNF43 SMAD4 TGFBR2 TP53
